Gene lists read by software from the paper's tables and supplementary files (Rummagene). Names were converted to human gene symbols, whatever the organism studied; row order is not kept.

Genes (29): RSAD2, ETV7, EPSTI1, CPT1A, CMTR2, PARP9, USP18, TNFSF4, NMI, TRANK1, RNF213, RNF135, DDX60, RIGI, TNNI2, LRAT, CMPK2, TDRD7, MITD1, STAT1, ZNFX1, CMTR1, SAMHD1, EIF2AK2, DTX3L, UBE2L6, DHX58, HELZ2, TRIM25
Column: DataSheet_2.xlsx-BC500_Lung_1_dpi-genes
Caption: analysis. All DE genes for both VN1203 and BC500 experiments can be found in **Supplementary File 2**  Click here for additional data file

Genes (38): EPSTI1, LRAT, TNNI2, SAMD9L, CMTR1, TDRD7, RIGI, TRIM25, HELZ2, DHX58, MITD1, TNFSF4, ZC3HAV1, SAMHD1, MX1, PARP9, CPT1A, BCL2L14, PARP12, OASL, HERC3, SAMD9, NMI, STAT1, TRANK1, ETV7, IFIT5, UBE2L6, EIF2AK2, RSAD2, CMTR2, RNF213, USP18, DDX60, CMPK2, RNF135, DTX3L, ZNFX1
Column: DataSheet_2.xlsx-BC500_Lung_1_dpi-genes_1
Caption: analysis. All DE genes for both VN1203 and BC500 experiments can be found in **Supplementary File 2**  Click here for additional data file

Genes (65): PARP9, STAT2, PML, RPA1, IRF7, DRAM2, OGFR, MOV10, NMI, USP25, NAMPT, ADAR, RNF213, OTUD4, RSAD2, CMPK2, ZNFX1, EPSTI1, CMTR1, IGF2BP3, RNF114, IFI35, SLF2, MYL1, DTX3L, MITD1, HELZ2, RNF135, CGAS, ENDOV, DDA1, TDRD7, EIF2AK2, RIGI, TRIM25, PXK, SYNE1, PANX1, TRAF5, IFIH1, TNFSF4, TLR3, MB, USP18, FBH1, DDX60, SAMHD1, RBM43, SYNPO2L, MYL10, FADD, P2RX7, STAT1, TNNI1, UBE2L6, TNNT3, DHX58, TRANK1, ETV7, CMTR2, TNNI2, MAD2L1, GALNT12, NLRC5, GCH1
Column: DataSheet_2.xlsx-BC500_Lung_2_dpi-genes
Caption: analysis. All DE genes for both VN1203 and BC500 experiments can be found in **Supplementary File 2**  Click here for additional data file

Genes (82): EIF2AK2, CGAS, CLEC17A, LY6E, ARL16, DHX58, USP18, CMTR1, CMTR2, DTX3L, TDRD7, SLF2, RSAD2, TRAF5, RBM43, SYNPO2L, IRF7, RNF135, TNNI2, OTUD4, SAMD9, RIGI, SYNE1, MX1, PML, USP25, MAD2L1, IGF2BP3, DDA1, TLR3, PANX1, PARP9, SAMHD1, IFI35, STAT1, BCL2L14, MITD1, ZC3HAV1, MYL10, HYAL3, HERC3, MYL1, RNF114, RPA1, FADD, ETV7, MB, TRANK1, ZNFX1, SAMD9L, EPSTI1, HELZ2, IFIT5, TNFSF4, STAT2, DDX60, NAMPT, CMPK2, GCH1, DRAM2, NLRC5, OASL, PARP12, IFIH1, H1-1, SLBP, GALNT12, TRIM25, RNF213, IFITM3, SLFN5, TNNT3, ENDOV, UBE2L6, TNNI1, ADAR, OGFR, FBH1, PXK, MOV10, P2RX7, NMI
Column: DataSheet_2.xlsx-BC500_Lung_2_dpi-genes_1
Caption: analysis. All DE genes for both VN1203 and BC500 experiments can be found in **Supplementary File 2**  Click here for additional data file

Genes (6): DNAH3, MUC5AC, TTN, CCDC180, CAPN9, USP18
Column: DataSheet_2.xlsx-BC500_Lung_3_dpi-genes
Caption: analysis. All DE genes for both VN1203 and BC500 experiments can be found in **Supplementary File 2**  Click here for additional data file

Genes (8): CRISP3, TTN, CCDC180, USP18, CAPN9, AKR1B10, MUC5AC, DNAH3
Column: DataSheet_2.xlsx-BC500_Lung_3_dpi-genes_1
Caption: analysis. All DE genes for both VN1203 and BC500 experiments can be found in **Supplementary File 2**  Click here for additional data file

Genes (41): CMPK2, SAMHD1, MITD1, RNF213, YPEL1, RIGI, INSR, TMEM140, PMAIP1, CNGB1, EPSTI1, IFI35, TNFSF4, DDX60, UPB1, ZNFX1, DHX58, RNF135, PAX5, DNM1, TENT5A, ANKRD27, CMTR2, USP18, CMTR1, TNFSF10, EIF2AK2, STX17, TRANK1, SLC35A1, WFS1, CEP89, UBE2L6, SAV1, FABP3, RBM43, STAT1, GPAM, MEIKIN, IGDCC3, IRF7
Column: DataSheet_2.xlsx-BC500_Intestine_1_dpi-genes
Caption: analysis. All DE genes for both VN1203 and BC500 experiments can be found in **Supplementary File 2**  Click here for additional data file

Genes (56): ZC3HAV1, ANKRD27, RIGI, FABP3, SLC35A1, CMTR1, USP18, MEIKIN, STX17, DDX60, CA3, RNF135, EPSTI1, PARP12, CEP89, TNFSF10, MX1, IFITM3, DHX58, IFI35, HERC3, INSR, PAX5, DNM1, WFS1, STAT1, LY6E, CMTR2, SAMD9, CNGB1, EIF2AK2, OASL, RNF213, GPAM, CBS, IRF7, EDEM2, TMEM140, ARL16, TENT5A, IFIT5, SAV1, TRANK1, YPEL1, RBM43, MITD1, ZNFX1, UBE2L6, SLC16A7, CMPK2, TNFSF4, IGDCC3, SAMD9L, SAMHD1, PMAIP1, UPB1
Column: DataSheet_2.xlsx-BC500_Intestine_1_dpi-genes_1
Caption: analysis. All DE genes for both VN1203 and BC500 experiments can be found in **Supplementary File 2**  Click here for additional data file

Genes (300): ST3GAL3, THEMIS, CHST14, TESK2, CMTR2, SLC39A8, SMPD2, TUBB4B, HINT3, MGST1, B3GAT2, PRKCQ, CENPU, ZEB1, TOMM20, TTLL11, VDAC2, RAD51, SLC35B1, DNTT, DTX3L, INSR, IFFO2, GPHRB, SH3BP2, GSDME, ABHD6, SEC22C, NMRK2, MRPL48, EML1, GOT1, INSIG1, HYOU1, MALT1, IFT20, MED12L, PECR, MRPS33, RAB11FIP1, DNAJC15, UBE2N, SLC6A20, MSMO1, IDH3A, UFM1, PDIA3, PHF13, STARD9, ARF4, MOV10, HSD17B7, SLC17A9, ARFGAP3, BMF, USP18, KCNIP2, SLC19A1, ZFAND2A, ZCCHC10, PPFIA4, ALDH8A1, MKNK2, DNAJC7, CIB2, RCSD1, SORL1, SDHB, NLGN3, BIRC5, FOXK1, TP53I3, GRAMD2B, CCNA2, MRPL47, MVD, IGF1R, CD22, UCK1, GALNT17, FNBP1, MVB12B, PAX5, DDX60, MGA, NMI, MEIKIN, SYNE3, MAPK8IP3, LCK, ERG28, STARD5, ALG2, TMEM164, PSMB2, PRR5L, ECI2, ASPA, CALM2, ABTB1, GJB1, NISCH, RGS9, SLC34A1, OGA, SGK2, KLHL6, DMBT1, PDHX, TRIB1, SAMM50, SLC40A1, PCMTD1, TNRC6C, TNFSF4, MYDGF, PDHA1, PEDS1, SLC6A6, RANBP1, MLN, TULP4, ACAT2, SLC9A1, LNPK, AFG1L, CD8A, HENMT1, RNF135, TRAF3IP3, KMT2E, CHD5, NUDT1, HELZ2, PIK3CD, UBE2L6, P4HB, GNA12, MAML3, DLD, CHID1, SEC61B, SUCLA2, BET1, OPTN, XPNPEP1, HIVEP3, SNX4, KDELR2, SFMBT2, MLLT6, TCP11L2, PDX1, TF, EPSTI1, SRD5A3, CRELD2, TCF7, STAT1, FYN, NDUFS1, PDIA4, PIK3IP1, CDYL, FBXO32, MDH2, CRB2, GFM1, PRKD3, CARD11, SCFD1, HOXA6, SLC26A5, TXK, TFCP2L1, FAM53A, WDR35, MDH1, TNFRSF13B, FDPS, F13A1, USP49, ONECUT3, ACOT9, PCNA, CCDC92B, RIGI, ACOT13, FBXL20, PGD, STEAP4, L3MBTL3, IKZF4, RRM2B, OSBPL8, VMP1, LMAN2L, DIP2A, SDF2L1, HEBP1, TDP2, BMP3, GSDMA, SCD, NT5M, GUSB, PLEKHH2, EHD3, ZCRB1, RCAN1, CXCR5, RANBP9, HMGCS1, EIF2B2, DARS1, DYNC1LI1, PKD1, DHX58, SLC25A3, AKAP13, BAIAP2, YPEL2, VKORC1L1, CBX7, EPHX2, CD79B, HSDL2, KANK4, FOXO4, DGKZ, COPB2, AURKA, FOXQ1, HMBS, SQLE, PSMD6, GTPBP2, RETREG1, EIF2AK2, PDHB, KYNU, MAPK4, IFRD1, QDPR, RNLS, SLC35E3, CLDND1, TRPS1, HSPA5, SLC25A13, CHST11, ABCB11, BCL2L15, UNC119, MAP3K3, NUDT7, ESYT2, MRPL14, MAL, GSTZ1, CLDN18, PGK1, IRF7, CENPH, COQ5, CTC1, TTC38, ANTXRL, CMPK2, LRRC59, PBLD, CPT2, DLST, MCTS1, PFKFB2, MRPS18A, GTSE1, GPR160, GDE1, GPX4, NSDHL, SYAP1, SLC37A2, UBAC2, CHST9, ALYREF, DHRS12, RNF138, PGGHG, ATP5MC3, UBE2C, ARL5A, PSMD14, ZDHHC14, FGFR2, REL, NDUFA9, PPA1, SMARCA1, TMPPE
Column: DataSheet_2.xlsx-BC500_intestine_3_dpi-genes
Caption: analysis. All DE genes for both VN1203 and BC500 experiments can be found in **Supplementary File 2**  Click here for additional data file

Genes (351): MX1, PRKCQ, UFM1, TCF7, SRD5A3, GPHRB, DLD, CRB2, DYNC1LI1, COX7A2L, REL, B3GAT2, CHST11, SCFD1, CARD11, HOXA6, DNTT, CPT2, ZCRB1, RAD51, DLST, GJB2, EHD3, ZDHHC14, FOXQ1, EML1, NMI, GTPBP2, TFCP2L1, TMEM164, GUSB, GJA3, ALDH8A1, CRELD2, TTLL11, IDI1, KLHL6, RANBP9, GJB1, GALNT17, SLC35E3, DNAJC7, SLK, TTC38, PIK3CD, HK1, TUBA1C, XKR5, FOXO4, CMTR2, IFIT5, CHID1, CENPH, YPEL2, KANK4, AURKA, ZFAND2A, COQ5, TNFSF4, PPA1, SORL1, PDX1, ABHD6, HYOU1, PFKFB2, STEAP4, ABCC1, PBLD, SLC6A20, FNBP1, ECI2, TRAF3IP3, DDX60, RIGI, MYDGF, PGGHG, MLLT6, SLC19A1, SNX4, OSBPL2, IDH3A, PLEKHH2, TLL2, CMPK2, PHYKPL, BHMT, OGA, CBS, UBE2C, IFRD1, NLGN3, CRHR1, RNLS, ACOT13, IFT20, VMP1, COPB2, TMPPE, CXCR5, HELZ2, DDR2, EIF2B2, SLC37A2, IGF1R, UBAC2, SDHB, MAPK8IP3, CD79B, TOR1A, TESK2, XPNPEP1, GSTZ1, PSMD6, ALYREF, FGFR2, RNF135, ACAT2, MVB12B, ARFGAP3, ERG28, EPSTI1, MKNK2, PRR5L, ANTXRL, SEC22C, PDHA1, LRRC59, RAB11FIP1, P4HB, EPHX2, BMP3, SCD, ARL5A, SGK2, SMARCA1, AKR7A2, CDYL, INSR, TULP4, OPTN, BAIAP2, MSMO1, SAMD9L, KCNIP2, GSDMA, TCP11L2, MAP3K3, DARS1, PECR, MRPS33, NT5M, SAMD9, NDUFS1, DHX58, HIVEP3, GOT1, NSDHL, DHRS12, DIP2A, GDE1, ACOT9, TNFRSF13B, TP53I3, TRIB1, SLC9A1, BET1, SEC61B, GPX4, SLC36A1, USP49, LIPM, VKORC1L1, BMF, GFM1, MGST1, STARD5, LY6E, FBXO32, HMBS, TMSB4X, ARL16, TOMM20, MCTS1, EIF2AK2, CHD5, SLC17A9, F13A1, THEMIS, RCAN1, MSMB, DCK, SLC16A7, DMBT1, PGK1, PEDS1, GRAMD2B, TUBB4B, PIK3IP1, CBX7, CHST9, HINT3, PCNA, BCL2L15, MRPS18A, AFG1L, DTX3L, SUCLA2, NISCH, L3MBTL3, TXK, ABCB11, CALM2, HBB, CD8A, GATD3, PDHB, SQLE, LNPK, USP18, ONECUT3, GCNT1, HERC3, RGS9, ALG2, NDUFA9, PSMD14, UBE2L6, UQCRFS1, IFFO2, FGL1, PAX5, NUDT1, VDAC2, SH3BP2, TNRC6C, HENMT1, UBE2N, NMRK2, ST3GAL3, DGKZ, FOXK1, MED12L, DNAJC15, HMGCS1, SLC35B1, PGD, PDHX, HSPA5, SLC27A6, SLC25A13, TF, MOV10, UNC119, ATP5MC3, CYP51A1, MRPL48, PUDP, SULT6B1, SMPD2, STARD9, GTSE1, SLC25A3, MVD, TRAT1, OSBPL8, NUDT7, PKD1, LCK, PDIA3, PCMTD1, UCK1, SFMBT2, PPFIA4, CTC1, FAM53A, MALT1, RRM2B, INSIG1, MAPK4, MDH2, GSDME, HSD17B7, SYNE3, PRKD3, AKAP13, C4A, CCNA2, PDIA4, MRPL47, SLC39A8, QDPR, ZCCHC10, FDPS, INF2, WDR35, MSLN, CD22, KDELR2, CLDN18, ARF4, TDP2, GPR160, STAT1, MLN, KYNU, SLC40A1, IKZF4, ACSM4, TXNIP, MAL, RCSD1, IRF7, TRPS1, HEBP1, HYAL3, OASL, CCDC92B, FBXL20, ABTB1, MEP1A, ASPA, MAML3, LMAN2L, SLC34A1, PHF13, BIRC5, HSDL2, CIB2, MGA, SLC26A5, FYN, SLC6A6, CLDND1, SDF2L1, ESYT2, KMT2E, NCMAP, CENPU, PSMB2, USP6NL, ZEB1, MEIKIN, RNF138, SAMM50, MDH1, RANBP1, CHST14, SYAP1, MRPL14, GNA12, RETREG1
Column: DataSheet_2.xlsx-BC500_intestine_3_dpi-genes_1
Caption: analysis. All DE genes for both VN1203 and BC500 experiments can be found in **Supplementary File 2**  Click here for additional data file

Genes (50): ENDOV, EP300, IL10RB, NPHP1, NHP2, PSMG2, IP6K1, NUP54, PALM2AKAP2, PTPRC, CEP57, SERPINE2, ARHGAP12, BCL2, CD164, SNX11, GPR132, SNRNP35, HDAC9, PTGFRN, CEPT1, GFPT1, EIF1B, HBP1, CEP170B, TPM4, CCDC12, MCF2L, MICU1, CHN2, NCOA7, WDTC1, FOXP1, TRMT44, SPIN1, TYMS, CR1, SLC35A3, LRP3, TTC19, SEC31A, SARAF, HMGA1, EFR3B, LDLRAD4, DOP1B, CCNDBP1, CCNYL1, SLF2, LCMT2
Column: DataSheet_3.xlsx-VN1203_-_Spleen_1_dpi-Geneid
Caption: All alternatively spliced genes for both VN1203 and BC500 experiments can be found in **Supplementary File 3**  Click here for additional data file

Genes (60): NUP54, TPM4, EIF1B, HMGA1, CEP57, NCOA7, CFH, EP300, NHP2, PTPRK, SLC35A3, CCNDBP1, IP6K1, LCMT2, CEP170B, CEPT1, ENDOV, SPIN1, TRMT44, DOP1B, CHN2, TTC19, FBXO40, PSMG2, CR1, LRP3, CD164, HBP1, CCDC12, MICU1, MCF2L, CXCL13, CHIA, PTPRC, GPR132, HDAC9, PALM2AKAP2, SNX11, LDLRAD4, PTGFRN, SARAF, TYMS, WDTC1, SERPINE2, SNRNP35, SEC31A, CCNYL1, BCL2, FOXP1, NTAQ1, EFR3B, TRNAU1AP, SFSWAP, ARHGAP12, SLF2, NPHP1, PPP1R3D, INTS6L, IL10RB, GFPT1
Column: DataSheet_3.xlsx-VN1203_-_Spleen_1_dpi-GeneID
Caption: All alternatively spliced genes for both VN1203 and BC500 experiments can be found in **Supplementary File 3**  Click here for additional data file

Genes (39): LARP1B, HDAC9, EIF1B, SEPTIN11, MICU1, ELF1, DONSON, LGALS8, CD164, FBXO5, CR1, CREB1, NCOA7, ENDOV, CTSB, EXTL2, PSMB4, AP4S1, RTTN, ANKRD37, RAC1, SARAF, EFR3B, MCF2L, KIAA1217, LCMT2, GPR132, PHF2, PTGFRN, EXTL1, UTP4, NIFK, SDE2, SEC31A, PWWP2B, PIGG, ALG13, ARHGAP12, PTPRC
Column: DataSheet_3.xlsx-VN1203_-_Spleen_2_dpi-Geneid
Caption: All alternatively spliced genes for both VN1203 and BC500 experiments can be found in **Supplementary File 3**  Click here for additional data file

Genes (47): PIGG, LGALS8, ELF1, CD164, PSMB4, NCOA7, PHF2, GPR132, SDE2, EFR3B, SLC9B2, PTGFRN, ANKRD37, SLC24A3, KIAA1217, CR1, PSAP, HDAC9, SEPTIN11, AP4S1, SEC31A, EXTL1, NIFK, PPP1R3D, LARP1B, CLEC4D, SARAF, FBXO5, ENDOV, CREB1, EIF1B, CFH, LCMT2, RTTN, ALG13, EXTL2, CTSB, PGLYRP2, UTP4, MCF2L, ARHGAP12, CD200, PTPRC, MICU1, RAC1, PWWP2B, DONSON
Column: DataSheet_3.xlsx-VN1203_-_Spleen_2_dpi-GeneID
Caption: All alternatively spliced genes for both VN1203 and BC500 experiments can be found in **Supplementary File 3**  Click here for additional data file

Genes (85): LARP1B, SUSD3, MCF2L, SENP2, GABARAPL2, MICU1, ATP5PF, RAC1, TFPI2, PIGS, ABRACL, CDK6, NAA50, LEKR1, VPS37A, ENDOV, CRELD2, OSBPL1A, EVPL, CLYBL, CHCHD2, RNF130, SEMA4A, IP6K1, CEP164, CTSB, REXO1, RPLP1, PSMB4, RTTN, ALG13, ATF4, HDAC9, NDUFB8, KLHL7, ANGEL2, SYNGR2, UBE2Q1, CALCOCO2, BTG2, EP300, HVCN1, MRPL32, PTGFRN, CTSS, LIX1L, RAP2C, NECAP2, EIF1B, PNRC1, CCDC73, SON, ALG14, PWWP2B, VCL, BCL2, ALG2, TRMT44, PDE4D, TOB2, CAMLG, ASB2, PHF2, WSB2, POLR3G, VPS72, CR1, DNAJB6, NUP54, ELF1, TMEM127, LAMP1, GINM1, DOK1, CD164, NDUFAF6, GPR132, STXBP3, SATB1, YWHAE, SDE2, ZEB2, SHQ1, RETREG2, EFR3B
Column: DataSheet_3.xlsx-VN1203_-_Spleen_3_dpi-Geneid
Caption: All alternatively spliced genes for both VN1203 and BC500 experiments can be found in **Supplementary File 3**  Click here for additional data file

Genes (93): VPS37A, HVCN1, ASB2, ANGEL2, PTGFRN, ZEB2, POLR3G, SLC24A3, ALG14, WSB2, RTTN, RNF130, NDUFAF6, KLHL7, EFR3B, ATP5PF, GINM1, VPS72, LAMP1, SENP2, OSBPL1A, ENDOV, PDE4D, SHQ1, CDK6, DNAJB6, CR1, NAA50, CHCHD2, SUSD3, TRMT44, CD164, ALG13, SATB1, PNRC1, REXO1, TMEM127, CFH, PWWP2B, GABARAPL2, CEP164, ATF4, PIGS, NUP54, EVPL, HDAC9, CALCOCO2, MICU1, SEMA4A, DOK1, IP6K1, GPR132, ALG2, MRPL32, NDUFB8, CTSB, STXBP3, TFPI2, CLYBL, ELF1, NECAP2, RAC1, PHF2, TRNAU1AP, SYNGR2, RPLP1, CLEC2B, LARP1B, LIX1L, BCL2, CRELD2, RETREG2, ABRACL, PPP1R3D, YWHAE, SFSWAP, RAP2C, TOB2, COX6A1, MCF2L, BTG2, CTSS, EP300, EIF1B, SDE2, PSMB4, LEKR1, CCDC73, SON, CHIA, CAMLG, VCL, UBE2Q1
Column: DataSheet_3.xlsx-VN1203_-_Spleen_3_dpi-GeneID
Caption: All alternatively spliced genes for both VN1203 and BC500 experiments can be found in **Supplementary File 3**  Click here for additional data file

Genes (9): ENDOV, SH3PXD2A, EP400, TRMT44, KMT2A, SLC35D4, CCDC50, ELF1, PTPRC
Column: DataSheet_3.xlsx-BC500_-_Spleen_1_dpi-Geneid
Caption: All alternatively spliced genes for both VN1203 and BC500 experiments can be found in **Supplementary File 3**  Click here for additional data file

Genes (12): PTPRC, EP400, CHIA, TRMT44, CCDC50, KMT2A, TRNAU1AP, ENDOV, SH3PXD2A, SLC35D4, SLC9B2, ELF1
Column: DataSheet_3.xlsx-BC500_-_Spleen_1_dpi-GeneID
Caption: All alternatively spliced genes for both VN1203 and BC500 experiments can be found in **Supplementary File 3**  Click here for additional data file

Genes (11): MRPL32, SDE2, RETREG2, LBR, ATP5PF, WSB2, RMC1, ENDOV, CD164, BRCA2, RUNDC1
Column: DataSheet_3.xlsx-BC500_-_Spleen_2_dpi-Geneid
Caption: All alternatively spliced genes for both VN1203 and BC500 experiments can be found in **Supplementary File 3**  Click here for additional data file

Genes (12): CHIA, RUNDC1, ATP5PF, ENDOV, RMC1, RETREG2, BRCA2, SDE2, MRPL32, LBR, WSB2, CD164
Column: DataSheet_3.xlsx-BC500_-_Spleen_2_dpi-GeneID
Caption: All alternatively spliced genes for both VN1203 and BC500 experiments can be found in **Supplementary File 3**  Click here for additional data file

Genes (21): WSB2, CD164, CHCHD2, SEMA4A, VPS37A, PLEKHO2, ENDOV, PTPRC, RMC1, TTC19, ETS1, TRMT44, RETREG2, ATP5PF, GABARAPL2, BYSL, INO80B, PIGS, RPLP1, RAP2C, TFPI2
Column: DataSheet_3.xlsx-BC500_-_Spleen_3_dpi-Geneid
Caption: All alternatively spliced genes for both VN1203 and BC500 experiments can be found in **Supplementary File 3**  Click here for additional data file

Genes (22): PIGS, PLEKHO2, TRNAU1AP, RPLP1, CHCHD2, ENDOV, RETREG2, VPS37A, CD164, BYSL, RAP2C, TRMT44, PTPRC, INO80B, WSB2, TTC19, TFPI2, GABARAPL2, RMC1, ETS1, SEMA4A, ATP5PF
Column: DataSheet_3.xlsx-BC500_-_Spleen_3_dpi-GeneID
Caption: All alternatively spliced genes for both VN1203 and BC500 experiments can be found in **Supplementary File 3**  Click here for additional data file

Genes (402): LAMC1, RBL2, ACSS1, DICER1, PPL, TMEM184B, CABIN1, PTPRB, ZCCHC24, HELB, ARHGAP32, RPRD2, TJP1, RAB28, GUCY1A2, DYRK1A, GPT2, SMC4, FBH1, SPTBN1, PNPLA2, AKAP9, DISP1, SECISBP2L, NAP1L1, CEPT1, RHOJ, PALM2AKAP2, CELSR3, IPO5, PKD1, ADGRL2, RALGAPB, CRAMP1, NOTCH1, KIAA1328, RAB11FIP3, RAB3GAP2, UGGT1, OXCT1, TSPAN9, SRC, PPM1F, PCM1, MTMR3, ITGA1, CRB2, FGL2, MOB1B, ANKRD11, HSPG2, SKI, CEP89, SEPTIN9, MMRN2, CEP170, ZC2HC1A, MYO6, CREBRF, GTF2A1, RNF128, RAB31, CCSER2, DMD, NUP205, MRTFB, EHD4, CASR, MBNL1, SPATA13, TNRC6A, UBR4, TMEM230, SBNO2, CCNT2, SOS2, IQGAP1, PDGFD, CLIC4, PLEKHH2, ERG, LTN1, MAN2A1, FLT4, LAMA5, MTMR6, DNAJC13, PRRC2B, FASN, TMTC1, PPM1K, PRR14L, L3MBTL3, LIMS2, USP15, IP6K2, NFATC3, NEDD4L, TNRC6B, PRPF8, MARF1, SH3BP4, FAM171B, RBM33, RNF111, BRD1, SLC2A3, CALCRL, SIX4, SHPK, MFSD11, SEPTIN8, ISM2, DCHS1, CCSER1, FAT1, IPO8, PANK3, COL4A1, BICRAL, MBNL2, AAK1, LIMA1, MAPK8IP3, SMIM30, SETDB1, MTMR9, CEMIP2, DNAJB4, TIAM1, AKAP12, PITPNC1, RMDN2, LUZP1, RASGEF1B, TMEM127, DOCK7, GOLGA3, SARAF, NOTCH2, DIAPH2, FAM149A, ARHGAP10, ARHGEF4, ADGRF5, ELK4, SYNPO2, MAP3K14, LRP3, SLITRK6, UBR5, GNS, PTK2, GABPA, WWC3, LOX, IFT56, TET1, MIA3, MED26, YAP1, TRAPPC3, GARRE1, TBC1D14, CCND1, ATXN10, FBN1, CHD9, FBLN2, KDM4A, POSTN, ADIPOQ, TTC28, VIRMA, PLEKHG1, VPS13D, CREB3L2, ARID2, NLRC5, CMTM6, DIPK2A, GNA13, RALGAPA1, PGM2L1, AGO4, LONRF3, PARD3B, MAN1A2, ABL2, GNB5, SNX11, TERB2, IL4R, SPECC1L, MACF1, RO60, CTTNBP2, CPEB4, LIN7C, TMEM129, PAXBP1, MRPS33, EDAR, PRKCZ, VGLL1, NHS, CXCL12, EEIG1, GNG7, CASKIN2, ADGRL4, PROS1, EP300, DROSHA, CNOT6, PLEC, M6PR, CCDC12, MARCKS, SLK, SMIM14, DISC1, RICTOR, CD82, TANC2, SMCO4, ATP11A, HDAC8, NFIA, EIF4G3, SPCS2, CCDC50, FPGS, ADAMTS12, FRYL, SLC38A6, VWF, JAK2, ZNF507, NUP54, RPL39, RBM25, CCNDBP1, ENDOV, CSF1R, APBB2, JMY, KCTD1, LCORL, MYLK, MESD, EP400, SH2D3C, DYNC1H1, SEC16A, NDST2, SHROOM3, ATRX, RP2, PDGFRB, IPMK, TRIO, PRKD3, SEMA5A, SPEN, ETNK1, NR3C1, MTMR8, KIAA1549, BMPR2, AKAP11, QSER1, NKIRAS2, CLEC16A, LARP4, TRADD, FNDC3B, TBC1D22A, IL10RB, PHLDB2, LIMK2, SEC14L1, PXDN, KLHL24, ASH1L, RBBP6, SYNM, MYCT1, IDH1, SYNE2, ADAMTS2, CLTC, TPM1, CLIP2, TGFBR3, HBP1, LAMA4, BAZ1B, BRCA2, ALMS1, REST, BTBD3, SQOR, SLF2, TNFRSF19, UBE2W, GNA12, PDZD2, AP3D1, PSMD10, ATP7A, HSPA12A, ITGAV, LTBP1, PEAK1, RGS12, DLC1, HIPK1, PCNT, PRUNE2, RMC1, SLC6A4, TNS1, TTC19, CDC42BPB, PLEKHG4, SLAIN2, FRMD4A, ZNF648, STXBP6, IFNGR1, NFAT5, LDLRAD3, FYCO1, THBS2, CR1, PDLIM5, FEM1C, FBLN1, RASSF9, ARGLU1, DMXL2, ANKRD52, NCOA7, TRAF2, UBR1, LPIN3, HECA, UPF1, PGBD5, BICD2, SLC39A10, FAM8A1, NAV1, HEG1, LRRC32, ZNF106, ZNF608, PRICKLE1, TBC1D4, COL6A1, SCAF11, MGLL, FAT2, SGPP1, HEATR1, MAMDC2, MCF2L, RAB1A, ANGPTL1, IGF2R, SEC31A, GP1BA, SEPTIN11, WWTR1, PAPOLG, AFF4, NPR3, DMXL1, SLIT3, PTPRC, TRIP11, SNED1, SEC24A, CX3CL1, LMNB2, RIPOR1, CRLF3, MIB1, STX17, RGMA, RUNX1T1, KMT2A, ADGRG6, DENND4A, UBC, HLF, ATOSA, VEZF1, RMDN3, NUDT19, NINJ1
Column: DataSheet_3.xlsx-VN1203_-_Lung_1_dpi-Geneid
Caption: All alternatively spliced genes for both VN1203 and BC500 experiments can be found in **Supplementary File 3**  Click here for additional data file

Genes (431): ADAMTS2, FN3KRP, LIMS2, PRUNE2, EIF4G3, DCHS1, HBP1, CLIC4, TPM1, RUNX1T1, VGLL1, FRMD4A, TNS1, DMD, CPEB4, PHLDB2, MRPS33, RAB11FIP3, LTN1, GUCY1A2, FBN1, DYRK1A, DOCK7, MAN1A2, ISY1, BRI3BP, SCHIP1, TRAPPC3, NHS, ADGRL4, CREBBP, ISM2, PDGFRB, PALM2AKAP2, PCM1, CRAMP1, RPL39, NFATC3, MACF1, RBM33, NINJ1, RAB3GAP2, ADGRF5, SH2D3C, PDGFD, TSPAN9, CREB3L2, IFNGR1, SLIT3, LRP3, SLC2A3, PPL, RAD23B, RBM25, FAM8A1, CLEC16A, AKAP12, LRRC32, ATXN10, ARHGAP32, EP300, DENND4A, MAN2A1, ELK4, IDH1, FASN, FAM149A, SKI, LUZP1, SLF2, ANKRD11, BMPR2, PGM2L1, PANK3, BTBD3, IPO8, SNX11, ASH1L, RAB28, FEM1C, SLC39A10, CD200, DROSHA, COL6A1, RNF128, SNED1, SEPTIN8, RALGAPB, ZNF608, CLIP2, PDZD2, FGL2, RBBP6, ATOSA, CREBRF, CEP89, GNG7, GPT2, CASR, PLEC, CHD9, CYP7B1, RPRD2, NFIA, NUDT19, SLC38A6, ARHGAP10, LAMA4, SYNPO2, NFAT5, HLF, WWC3, HSPG2, IFT56, LOX, NKIRAS2, HEATR1, CX3CL1, PRKD3, AGO4, NAV1, DIDO1, NLRC5, AP3D1, IP6K2, PARD3B, SMAD4, MTMR9, ARHGEF4, SECISBP2L, PCNT, EP400, COL4A1, SMIM14, RNF111, AFF4, ENDOV, CSPG4, MAP3K14, PITPNC1, CCNDBP1, MED26, FBH1, MBNL1, PCDHGA4, RALGAPA1, SEC24A, VIRMA, KIAA1549, SIX4, LONRF3, RAB31, FBXO40, CHMP3, RO60, CCND1, PSMD10, MTMR8, PDLIM5, REST, PRPF8, GTF2A1, PTPRC, SLK, NAP1L1, IPO5, UBE2W, MAPK8IP3, GNA13, GARRE1, TRNAU1AP, EHD4, LAMC1, ETNK1, PNPLA2, BRCA2, SYNM, TMEM230, FAM171B, MIA3, ACSS1, MYO6, SETDB1, VEZF1, RIPOR1, CEP170, DIPK2A, HDAC8, SH3BP4, PKD1, HECA, NR3C1, PLEKHG1, ZNF507, KCTD1, SHROOM3, DYNC1H1, MGLL, PTPRB, ANKRD52, UGGT1, ATRX, TRIO, RAB1A, FNDC3B, VWF, KLHL24, LIMA1, MIB1, MTMR3, CNOT6, TTC19, TGFBR3, SHPK, GABPA, IL4R, SMIM30, TRADD, CCSER1, TNRC6B, ZC2HC1A, FLT4, TERB2, CDC42BPB, BICRAL, NEDD4L, NOTCH1, SGPP1, MTMR6, PRR14L, NUP54, SEMA5A, BRD1, NUP205, PPM1F, ABL2, CCSER2, SLC6A4, BICD2, ANGPTL1, ARID2, PAXBP1, SPECC1L, JMY, FAT2, TGFBR1, CCDC12, CR1, PPM1K, CMTM6, FBLN1, KDM4A, PRICKLE1, ADGRG6, MCF2L, DIAPH2, RASSF9, MBNL2, POSTN, ZNF648, DMXL2, AAK1, BAZ1B, RGS12, RHOJ, TMEM184B, SEC16A, IL10RB, SETDB2, IQGAP1, ST14, YAP1, UBR5, SPEN, MFSD11, TTC28, CXCL12, NDST2, STX17, ATP7A, MYCT1, SOS2, PLEKHH2, BIRC2, STXBP6, TBC1D22A, SPCS2, TBC1D14, RICTOR, KMT2A, GNB5, ARGLU1, SMC4, FBLN2, RASGEF1B, CALCRL, FRYL, DLC1, DISP1, NPR3, CTTNBP2, SEC14L1, UBR4, LDLRAD3, OXCT1, TNFRSF19, HELB, APBB2, LARP4, MESD, GNA12, MARF1, GP1BA, TMEM127, IPMK, SEPTIN9, ALMS1, CRB2, VPS13D, TRPC4AP, SBNO2, CEPT1, PRRC2B, HEG1, FAT1, SLITRK6, MYLK, USP15, MOB1B, GYPC, LAMA5, PXDN, DNAJB4, ANKHD1, PROS1, FYCO1, LCORL, CLTC, RMDN3, LIN7C, TRAF2, GOLGA3, DMXL1, DISC1, FTL, MMRN2, SLAIN2, ADGRL2, UPF1, UBR1, TRIP11, DNAJC13, SQOR, AKAP9, CCNT2, PAPOLG, AKAP11, IGF2R, SPTBN1, TANC2, CCDC50, NCOA7, RMC1, ITGA1, RMDN2, ADAMTS12, NTAQ1, PLEKHG4, TMEM129, UBC, USP6NL, CELSR3, HIPK1, CD82, HSPA12A, CSF1R, TIAM1, PPP1R3D, EEIG1, M6PR, L3MBTL3, TNRC6A, ATP11A, THBS2, PTK2, ITGAV, PRKCZ, ZCCHC24, SEC31A, CASKIN2, JAK2, EDAR, QSER1, RP2, MRTFB, PEAK1, FPGS, PCNP, SMCO4, SARAF, TJP1, SEPTIN11, TBC1D4, SPATA13, MAMDC2, RGMA, TMTC1, PGBD5, SYNE2, ADIPOQ, CABIN1, LTBP1, CEMIP2, ERG, LPIN3, MARCKS, NOTCH2, KIAA1328, WWTR1, CRLF3, LMNB2, ATAD2, LNPEP, TET1, SCAF11, ZNF106, SRC, DICER1, RBL2, LIMK2, GNS
Column: DataSheet_3.xlsx-VN1203_-_Lung_1_dpi-Geneid_1
Caption: All alternatively spliced genes for both VN1203 and BC500 experiments can be found in **Supplementary File 3**  Click here for additional data file

Genes (45): PDLIM5, MACF1, KDM7A, PKD1, CASR, ATOSA, MCF2L, LOXL3, RUNDC1, MED26, ATP1B3, ZNF648, TAB2, EPB41L5, MAP4, COL6A3, NCOA7, CEPT1, SLF2, TET1, TMEM230, NKIRAS2, CASS4, SRI, TPM1, DCHS1, ENDOV, ERCC6, VGLL1, VWF, RNF128, LRP3, IL10RB, SEPTIN9, MRTFB, CCSER1, TMEM108, NBEAL2, RIPOR1, SLC39A10, SSR1, ZC2HC1A, SETDB1, KMT2A, NECTIN1
Column: DataSheet_3.xlsx-VN1203_-_Lung_2_dpi-Geneid
Caption: All alternatively spliced genes for both VN1203 and BC500 experiments can be found in **Supplementary File 3**  Click here for additional data file

Genes (47): SEPTIN9, TMEM108, ZC2HC1A, CCSER1, SETDB1, DCHS1, TMEM230, NBEAL2, ERCC6, KMT2A, MUSTN1, TPM1, CASS4, VGLL1, MED26, CASR, MCF2L, VWF, NCOA7, COL6A3, SLF2, MACF1, NECTIN1, ENDOV, RIPOR1, MAP4, RUNDC1, SRI, SSR1, CSPG4, NKIRAS2, KDM7A, ZNF648, CEPT1, ATOSA, TET1, LOXL3, PDLIM5, LRP3, RNF128, ATP1B3, EPB41L5, TAB2, IL10RB, SLC39A10, PKD1, MRTFB
Column: DataSheet_3.xlsx-VN1203_-_Lung_2_dpi-Geneid_1
Caption: All alternatively spliced genes for both VN1203 and BC500 experiments can be found in **Supplementary File 3**  Click here for additional data file

Paper: PMC8602823 (part 3 of 4)
